Paper: PMC5756628
Gene lists read by software from the paper's tables and supplementary files (Rummagene). Names were converted to human gene symbols, whatever the organism studied; row order is not kept.

Column: v1.xml-TABLE_1-IL-1_family
Genes (5): IL6R, IL37, IL18, IL36RN, IL38
